Source: Rummagene, which extracts columns of genes from supplementary tables. Genes are given as human symbols even where the study used another organism, and not in the table's order.

Genes (34): ACAT2 ACTR1A ADPRH APOA4 ATIC ATP5F1B DLD DPYSL3 DPYSL5 FSCN1 GLS HNF4A HNRNPC HNRNPDL HNRNPH1 HTT LRPAP1 MLH1 NCALD NT5C3B PSMA2 PSMA7 PSMB2 PSMC6 RBP1 RCN3 STUB1 TGFB1 TPI1 TUBB2B TUFM VCP VDAC1 VDAC2
Column: v1.xml-Table_3-Abbreviation

Paper: PMC3874211
